Paper: PMC3368734
Gene lists read by software from the paper's tables and supplementary files (Rummagene). Names were converted to human gene symbols, whatever the organism studied; row order is not kept.

Column: 1471-2164-13-115-S4.XLS-Psi_diff_Exons-GeneID
Caption: We validated 2 sets of exons using RT-PCR. One set includes 3**4**  Additional file 4Table S5 Exon inclusion levels and primer sequences for exons selected for RT-PCR validation  Click here for file
Genes (34): ACSF2, ADGRG6, ANO1, BTAF1, FAM53B, FBLN2, FNBP1, GAB1, ITGA6, ITGB4, KAT5, LRRFIP2, MACF1, MAP3K7, NABP1, NCOR2, NFE2L1, PEX5, PLA2G7, PRMT2, RABGEF1, RACGAP1, SCRIB, SHMT1, SLK, SPTAN1, SYNE2, TCIRG1, TJP1, TOP3B, TPCN1, UBN1, USO1, ZMIZ2

Column: 1471-2164-13-115-S4.XLS-ESRP1_target_Exons-GeneID
Caption: We validated 2 sets of exons using RT-PCR. One set includes 3**4**  Additional file 4Table S5 Exon inclusion levels and primer sequences for exons selected for RT-PCR validation  Click here for file
Genes (26): ARHGEF11, ARHGEF12, ARID4B, EMC8, ESYT2, EXOC1, FAM13B, HMGXB4, HYCC1, ITGA6, KIF13A, LAS1L, LRRFIP2, MAP3K7, MEST, MINK1, MYO9A, NUMB, PCYT2, PDGFA, PLAA, RAB18, RNF213, SPINT2, UBE2K, USP4
